Paper: PMC11369594
Gene lists read by software from the paper's tables and supplementary files (Rummagene). Names were converted to human gene symbols, whatever the organism studied; row order is not kept.

Column: bcd-23-0230_supplemental_table_1_suppst1.xlsx-PB_K700E_vs_WT_SMART-Seq-gene
Genes (1602): SPG11, GRK3, DUSP11, RFT1, SH3BGR, SMUG1, ATF2, TTLL5, DUS3L, CBLB, SEC31B, CLEC5A, CCDC6, KLHDC2, ANKRD13C, BCL10, DNAJC10, SREK1, ZNF286A, TCEA2, LRRC41, SENP7, ANLN, TBC1D9B, SNUPN, AMBRA1, DRG2, MAPK8IP3, CDK5RAP1, NAA60, FAM114A2, NHLRC2, ZNF638, TMEM116, RPL27A, ESCO2, MED6, SEMA4D, ADPGK, URI1, PSTPIP2, TOR4A, MRE11, WAPL, LARP7, DIDO1, STMN1, ARID5A, RBM14-RBM4, GLRX3, VPS8, RGS1, DNMT1, NRDE2, NARS2, ZGRF1, ACP6, CREB3L2, ATG10, CLPTM1L, KCTD9, RASA4, SAMD10, CYBA, RANBP9, AHI1, PMPCB, CYC1, LAMP2, ATXN3, ZDHHC7, B3GNT2, SECISBP2, RBM48, HK1, ELP2, RPS28, PIGX, ANKRD10, TERF2, ERAP2, NEK3, ZNF625, PRR3, GINS3, ZNF76, CMC1, METTL25B, ZNF576, ZNF212, TTC5, FAM32A, EHBP1L1, FAM20B, NME1, FCGRT, SAT1, ICAM5, NSUN3, ZSWIM8, ZNF35, CCDC88A, LMF2, ZNF512B, NSUN5, AJUBA, MRPS34, WDR59, CNTRL, LBR, UTP14C, RIDA, OTUD5, ALDH3A2, STXBP4, MTM1, MYO1G, ZNF711, SUSD1, CHTF18, FXYD5, RNH1, TAB3, UNC13D, MDM4, SMYD3, NABP1, AGO4, SAV1, ATG4C, CARD10, LSM14A, POLRMT, TAFAZZIN, DIXDC1, MTMR3, CD244, SAT2, CHCHD7, ASAH1, SLC18A2, ZMYM5, DCAF5, ADD1, MIB2, ZC4H2, GPCPD1, PYGL, FES, ATP13A2, PHACTR4, MRPS10, TRIM35, INTS8, TMEM14C, TCTN3, KCNQ1, CCDC77, ZHX1, FDXACB1, PLD3, CPSF1, MFF, KCNC4, ATXN7L2, ATG4B, AUP1, CNOT1, YEATS2, BUB1B, RPS8, CTNNAL1, HACD1, ANKS1A, EXOC3L1, UNC93B1, SDAD1, ZNF263, BRI3BP, TOP2B, COG2, CTDSPL, WASHC2A, VEZT, ASB1, HTATSF1, FBXL15, AURKB, SPAST, RECQL5, ZCCHC8, BAZ2A, ZDHHC17, SNRPN, MAN2A2, SEMA6B, KLHL7, ARID1B, DDX47, NUFIP2, NEGR1, IMMP2L, HAUS5, PXYLP1, ADCY6, TBC1D22A, IGFLR1, TRIP4, MACIR, RNF214, TGDS, TNNI3K, TCF25, SH2D2A, SEPTIN6, FIBP, KLHL36, MCRS1, RAB11FIP1, SLC50A1, MRPL51, RPS3, GCFC2, KRABD5, FRYL, RABGGTA, SUMO2, STIL, WNK1, DESI2, DONSON, GPR107, RAB15, RANBP2, ST3GAL5, WDFY4, SCYL1, LEO1, HMGXB4, ATP6AP2, STIM2, SMURF1, FXR1, NEDD9, SPCS1, COMMD3, EEF2KMT, TMCC2, ATAD2B, TARBP2, SPOUT1, CPNE8, ZNF549, PARP6, NAXD, ZBTB20, SUCO, RER1, IDH3B, GATA2, RNF19A, NFAT5, HAAO, RPS2, LRRC34, CARS1, SDF4, COA1, PPM1F, WDR5B, HLA-E, B3GLCT, TRAPPC13, ALG8, BCL2L12, METTL13, ZDHHC16, OXA1L, RSF1, RAB21, METAP1, FAM107B, GPC5, NOB1, ZNF37A, EPOR, ARHGAP45, UBE3A, SCAF11, ASB6, CLINT1, ZMAT3, ARFGAP2, KLF3, ANKRD27, UBC, PHF21A, ZBTB11, RESF1, APP, SETD5, PHF6, TTC7A, RPAP2, PLA2G15, KIAA0040, PNISR, ERCC6, MTBP, UCHL5, LIMD2, PPP1R15B, MAT2B, DDX39B, SLC35B3, WARS2, GIGYF1, ASPSCR1, TRPV2, TATDN2, COX20, PIF1, DCAF16, VPS28, LRMDA, RANGRF, ZHX1-C8orf76, CETN3, DOCK10, NAGK, DLG5, DAP3, CCDC127, PAPOLA, NIPAL3, ACSL4, CREBBP, KIF24, PDPR, HMGCL, FOCAD, MSTO1, PARP2, MADD, HERC1, ENTPD6, PPP6R1, ST7, RAB35, NOP56, FCGR2B, SCAMP3, GATD1, CDAN1, EPHA1, TCEAL4, TMEM181, PPP2R5D, ATP6V0B, MANBA, FDPS, NFAM1, AGFG1, CIC, NEURL4, POLR3A, SEMA4F, RNF25, TRA2A, WDR90, STS, NMRK1, CCDC171, TMEM80, UBQLN1, PHRF1, ATP2C1, NUDT22, DENND1B, ANKS6, QTRT2, TPT1, BBS10, IDS, B4GALT7, LCOR, MED10, RBSN, MBD4, TNPO2, SLC9A1, BLMH, SLC9A9, PLEKHM1, RPL9, ACTN4, PMEPA1, TBP, TMEM107, ST3GAL1, KANK1, ARMCX5, RNF7, COQ9, ARHGAP15, USP8, ZSWIM7, ACO2, SERAC1, DKC1, ITGAX, CTR9, KDM3A, USP39, SDHAF4, KMT2D, ITGA6, CD69, LRRC37B, AMT, TAF1D, FOXRED1, ZC3H7A, PLS1, ARL4A, FLCN, TMEM161A, GPATCH11, NAE1, FCHSD1, APEH, TMEM179B, TCF12, MRPS2, EIF4B, RIBC2, GCLM, ZNF587, RAB27B, ST6GALNAC6, PRKG2, HES1, LRRC27, VPS11, SLC27A1, VPS4B, ZNF473, TIMM44, RFC1, ADNP, IREB2, BTBD10, CNOT11, ZMYND8, SPRED2, PITPNC1, CCDC97, SECISBP2L, SEPTIN2, B4GALT2, EPM2A, SLC25A3, PELI2, EMP3, OSTM1, CARD9, AKAP13, YTHDF1, GDI2, POLM, LRP5, MAU2, TMEM243, GALNT11, LACTB, ATP8B4, SLC66A3, SCRN2, TBC1D4, MPP1, LRP11, DRAM2, RPL41, IL4R, USP37, GOT2, EPS15L1, SUPT5H, SMAD3, UBA7, BAZ2B, NEK1, NUP42, TMEM41A, DBR1, PSMG1, GTF2IRD2, PTCD1, KDM1A, ITPKA, VIRMA, NPDC1, HSP90AB1, MBTPS1, RNPC3, USP28, TMED8, EREG, RHBDD3, CCDC82, PHF11, TFPT, SRSF10, NOL8, WRAP73, LTBP3, SUPT3H, MTRF1, PTGER1, SERBP1, BFAR, RNF141, ANP32E, PPWD1, UBXN10, HEXB, FBXO41, PINX1, ACLY, METTL8, BANP, SLC25A16, DPAGT1, NUDT4, BTN3A3, TIA1, UBE3B, FADS2, DNM1L, PHKG2, HRAS, PFKFB3, SSBP4, CHST10, DYNLT5, ZNF770, NASP, CYB5R4, ECT2, UBXN11, NFATC1, RTF2, TRMT2A, SPAG5, CASD1, MZF1, ASXL2, ECHDC2, RNF185, APOBEC3F, ARIH1, CDK7, SQSTM1, UFD1, MECR, TTC21B, RPS3A, LRRC42, CDK20, IKBIP, ARSD, C22orf39, NFXL1, ZNF805, ZNG1A, NCOA3, LIN54, AEBP2, PEF1, VSIG10, C1RL, SF3B3, MBIP, FKBP7, MXD1, BCAP29, RGL2, RBCK1, SURF1, L3MBTL2, UGGT2, ORAI2, SMO, IMMT, ZWINT, EMD, ACTR1B, PQBP1, SAP130, FYRD1, CD46, TRIP12, ZBTB48, SELENOS, FKTN, LYN, SLC4A11, NSD1, SDS, PTGES2, CSTF3, RASGRP2, ELOVL1, VBP1, UROD, HINT1, CPNE7, GIMAP6, MEI1, PHF7, REXO5, COA7, EXO1, N4BP2, DHRS12, NIN, C2orf68, DPY19L2, FREM1, MAP3K4, KHDC4, CPXM1, ATG7, TNIP2, EPHB6, OSGEP, TMEM129, QKI, MAGT1, PDE6B, FOXN2, TMX2, DENND6A, CSE1L, DBP, ZCCHC2, PTPN18, MYL12A, GPA33, BEST1, PRKCB, KLHL5, RAD51AP1, RNF167, MBD1, ATG16L2, IFI27L1, PPP1CC, SNRNP27, TRAM1, IVD, MBNL3, TTC33, GBA2, KHK, FPGS, HMGN1, MYO1E, CXXC1, SLC33A1, SREBF2, STAC, FAM13B, RGS18, ZNF438, TAGAP, TMEM184C, PSENEN, MAT2A, SAMD9L, LZTS2, NSUN2, IDE, P2RX7, AFMID, IL2RG, NFYC, BANK1, TMEM268, SPECC1, SENP5, TTLL3, KCNAB2, MRTFA, EIF3B, LTAP1, GAK, TRIM37, CENPK, DVL2, SRSF4, USP48, HDIP1, RIPK2, AMDHD2, AK2, DEF8, TBC1D20, NTAQ1, ARHGEF39, CLIP3, SMC2, DRC4, GTPBP3, CGRRF1, PRKCD, CALCOCO1, PLCB4, ARFGEF2, IPO5, CORO1A, DNA2, SPDL1, C16orf86, DPH5, IMPDH2, TTK, FBXO44, ABHD5, COQ8B, TRIM21, EFTUD2, CMIP, SCARF1, SLC25A46, CCNA1, BTBD6, SMPD2, RPS6KC1, CLN3, LAMTOR3, ARFGEF1, RPUSD2, LRRC45, ALCAM, NAP1L4, IFT172, ARHGAP35, ATP5PO, MEGF6, GPATCH2L, PGM3, PPM1M, MXRA7, AKR7A2, PEX7, RHOT1, EMC3, MARF1, PCF11, PRUNE1, CUL7, PUS1, RCOR3, ASGR1, ANK1, MAP4K3, OGDH, POLR1C, WSB1, CAPN1, CIMAP1B, MAP3K12, GSPT2, ARHGEF6, PCBP2, MTREX, UBE2I, ARNT, JMJD6, ENOX2, SHISA4, CCNK, TM6SF1, MIGA1, ANKRD13D, MVK, MRI1, STUB1, RSRP1, RELT, PICK1, PHF1, GAPT, IMP4, ZNF554, CTTNBP2, GLMN, ABCD1, GCNT1, PSD4, MPPE1, TCP11L1, FLVCR1, TSR3, SMARCAD1, WDR45, UBXN1, MRPL17, HDAC1, KLHL28, MARCHF2, LBHD1, ALS2, RPL28, NAV1, TRAP1, E2F4, SARS1, TMEM158, GALNT1, SYCE2, FASTK, CARD19, ARL4C, SLX9, OSBPL3, PRMT2IP, PPP2CA, NOLC1, RIOK3, EIF1, CNEP1R1, RAD51D, FUBP3, ACOT8, SRM, AZIN2, SNX19, WASHC2C, RBM27, KAT14, SEC22C, AVL9, TSEN54, FLOT2, LATS2, ICAM3, TTI1, RRAGC, INTS7, CCDC12, WDSUB1, RHOH, NUBP2, HSPA14, EGFL7, COMMD9, BRIX1, CEP192, PKD2, ATXN2, CEP57L1, RELL2, LZTR1, GALE, DROSHA, TARS3, MYB, EI24, ZNF718, NOM1, SLC9B2, LUC7L, LRCH4, CCL28, BBOF1, NDFIP1, POLD3, NCAPH, INO80E, ZFYVE19, CDC23, RAB6A, PARVG, TSPAN4, SMAP1, LMBRD2, KIF18B, PWWP3A, TMEM250, PRTFDC1, NEK7, RFTN1, RINT1, FBXO7, CLASP1, DBNL, PPM1K, MAD1L1, TMEM106C, STPG1, PNPLA8, R3HDM4, ZNF177, SLC25A28, LCA5, SYNCRIP, SPSB3, DOCK8, POMT2, GLE1, SLC25A33, SLC10A3, NPAT, SELENON, SLC9A6, TOGARAM1, SNAPC4, NME3, TAB2, SYTL3, USP3, MVD, ZSWIM3, IFRD2, ANXA1, OPN3, HEY1, NME1-NME2, RPP14, HLTF, NDUFB8, PPP2R5E, S100Z, TMEM94, ZNF232, TARBP1, EPB41, SLC67A2, PFDN5, SUPV3L1, CDC42EP3, GRN, MAP2K6, NUP214, SMIM1, SLC25A42, MARK4, SURF4, YKT6, GPAT2, HERPUD1, USP11, STXBP5, EML4, MED27, DUSP1, MAPK1IP1L, CCNDBP1, NUP160, RABL2B, HSPBP1, ANKRD33B, NFKBID, ACD, LAPTM5, CFD, TMEM214, EFCAB7, MYCBP2, ZNF710, UBE2G1, RPL24, PSMA4, TTC4, GOLGB1, MON1A, BARD1, CPNE1, MALRD1, CWF19L1, VPS13D, RBM39, SCAP, CHD1L, FBXW5, ERCC3, PSEN2, ITGB5, ANTKMT, CFH, NCF4, PNKP, PRMT6, TP53INP1, MSL1, MUS81, MAP3K7, TSEN2, USP34, PSMB10, KCTD10, IFT88, CELF2, WRNIP1, GTF3C2, SON, TANGO2, AMPD2, ZNF226, ENTPD4, ALDH4A1, GET1, PDE6D, FOXO3, DNASE1, SLC71A2, TSPAN32, TASP1, PRKACA, ERLEC1, RREB1, ZNF219, ISG20, TRIM5, MCOLN1, MACROH2A1, PSMB9, PPP1R16B, TERF1, ANKRD28, INTS11, SIGLEC14, GPX4, ZNF804A, ITFG1, FBXO38, ULK3, TXNDC11, BCL2L11, C1orf162, RPS6KB2, INPPL1, TNFSF8, DGUOK, RXYLT1, PILRB, RUFY2, FAM171A1, PPIL3, PLEKHG2, TNFRSF21, TMEM218, RPL29, MIIP, EIF3K, CD55, METTL5, WDTC1, CLASP2, CGREF1, MED4, ST3GAL6, KHDRBS1, ERGIC3, ARF5, LY6G6F, DHX32, ZNF32, USP16, NETO2, WFDC1, MORN2, ZNF776, AAMP, SIRAL1, PGGHG, FUZ, CHD1, SOCS5, NPRL3, RPS14, DHRSX, ZNG1E, ADGRE2, RRBP1, DDX41, GLS, PHAF1, HGD, DCBLD1, IRF7, LRCH3, UBXN2B, PIP4K2C, APRT, SLC37A4, RCSD1, GORASP2, SNRNP48, TPRA1, ZNF575, NPHP3, UBALD2, SMAD2, MAP3K6, PRELID3B, TIGD2, TSPOAP1, WDR53, AFAP1L2, UBL7, PLEKHG4B, MAPK8, FYN, GRK6, VAC14, SGK3, PHTF2, EIF2B5, HARS1, MAP3K21, KDM6A, ZNF45, SDC1, IGFBP2, VAMP4, GFUS, MRPL55, MTRES1, BCL2, PPP3R1, NDUFS2, CHD9, SIK3, MRRF, SHKBP1, CA13, APOLD1, PPP1R12C, FUT8, ADAM9, EHMT1, CBX6, MINPP1, NT5C, UTP25, DVL1, EVA1C, PPP4R1, RNFT1, TTBK2, ESCO1, SGO1, NUDT5, CSDE1, RPTOR, PAXBP1, PACS2, USP46, WDFY2, USP25, RFK, NIPA1, KIF2C, DNAJC2, GANC, TAGLN2, ZNF140, TEX30, TTC24, SLC40A1, TSPAN17, ULK4, RBM26, LARP1B, TMEM25, NOP2, BDH1, HAUS1, EIF5A, NCKAP1L, HADHB, AAGAB, TECR, RABGGTB, ITPRID2, NCSTN, TNPO3, CSPP1, SLC29A2, ANGEL2, PLAGL1, HROB, PIAS2, MCM9, PTGES3L-AARSD1, TRMT2B, TDRD9, PSTPIP1, GSN, ATG9A, NFATC2IP, VWA5A, REEP4, INTS9, RBM42, FAR1, SHF, KRIT1, SP2, CD44, PSMD7, REV1, SCAMP2, STX3, PLK1, YIPF3, SFT2D3, CMTM5, SIRPB2, MTMR14, METAP1D, PANK4, CDK11B, RPS23, DDRGK1, ARG2, MZB1, TONSL, GORASP1, FANCA, ZNF436, IL18R1, KIAA2013, DIP2B, SYTL1, CD2AP, FOXP4, STIMATE-MUSTN1, TSPAN3, EDC3, LDLRAP1, SMARCD3, SUN1, TXNDC9, OSGEPL1, BAG6, PAN2, LYSMD4, HADHA, DNAJB6, DPP9, LY6E, OAZ2, MITD1, CDK10, CD53, PPP1R12A, FBH1, TPI1, IMPA1, STAP2, TTYH3, PDE7A, SLF1, PISD, PDCD4, CEP44, TTC1, STRADA, RAPGEF6, MLST8, ELAC1, ATP11B, DIAPH2, MEMO1, CXCL3, SHARPIN, DSE, HM13, KLHL24, STN1, APTX, CDA, WHR1, ACTL6A, TRIOBP, RPLP1, TMBIM4, RAD9A, PACS1, ZNF317, SLC25A43, RAPGEF1, OGFOD2, MYH11, CENPO, CHUK, MARS1, FAHD2B, RPL26, PJA2, IPO11, GPATCH8, BCL11A, CNOT4, RANBP10, MTRR, SLC22A16, HLA-DOA, AFF4, ADGRE5, C5orf24, DCTN3, ING3, CXCL2, ZNF618, PFKL, LYPLA2, ZNF557, TRIM3, PHYH, SPTLC3, SPOP, KAT5, MRGBP, TBC1D16, CCNE1, THOC2, ZNF200, RNGTT, DCTN1, GUF1, TSR1, SPOPL, DGLUCY, SLTM, NISCH, MED24, SLC2A6, STX4, H3-3A, ECH1, RSAD2, GPR180, SSBP2, IL1RAP, RTN4, GUK1, SPPL2B, TUT4, MFAP4, PNMA6A, CDC25C, GSS, GNL2, GALNT10, METTL6, ACADVL, WASHC4, TTC9, DAPK1, DDX46, CNOT2, PCGF1, HLA-DQA1, NRF1, ZNF215, PKP4, C4orf46, DUSP18, RSBN1L, DPH7, SELENOT, EOLA2, C18orf32, PDZD8, NIPSNAP3B, RHCE, WDR3, FARSB, CD38, SLC31A2, ATP5F1B, AP2B1, FBXO8, MED31, KPNA5, KIT, RPAIN, AOPEP, TRMU, ERO1B, ZC3HAV1L, FCHO1, VPS51, PRIMPOL, AGTPBP1, FAAP20, PIGT, CD274, ZBTB44, SYNE1, SP110, ATP11A, KMT2E, MARS2, NOC3L, ZNF768, TMEM147, BIRC6, MAN1B1, GOLGA5, VPS16, CCT6A, PIGG, EIF3H, UQCRC2, NUDT15, ZNF800, CDC45, SNX14, SMG5, ATP2A2, ALG13, ANKHD1, CLCN6, ITGB1BP1, TUBA1B, SYNGR2, ACAA1, PCNX2, MAPK9, PSRC1, TMEM45A, COG7, TP53BP1, DDA1, TFCP2, SLC35H1, ZNF548, ZNFX1, MATR3, MTERF4, H2AC6, DHCR24, PHKB, UBR1, MPIG6B, SCAF8, KIF3C, SNRNP70, GPR160, PRMT7, TUFM, NUDT17, LSM6, CAPG, CIAO2B, MON1B, ENO1, IRAK3, F2R, SELENOF, STX10, POLE, TPCN1, DHFR2, ZNF410, CMTM7, PTCD3, STARD3NL, TRAPPC10, ZNF512, MAN2C1, LYSMD3, EIF3F, CARD8, TZMP1, DNAJA1, EIF1AD, IFFO1, PIAS1, CHKB, SMAD4, HNRNPA2B1, EZH2, ZNRF2, VEGFA, ZMIZ1, CCDC174, ADAM8, UBR5, KLHDC4, NDUFS7, NDST1, SLC25A13, PGBD1, DDX39A, SIRT2, BLTP3B, STRIP2, ZBED5, NXPE3, DLC1, CYYR1, DUS4L, CYB5D2, ATG16L1, BORA, ZNF318, PFKP, DYNLL1, API5, HSPA4, ZFAND2B, NME4, ARPC5L, NEK4, CASP10, CCHCR1, AFTPH, SRR, CERT1, HERC3, RFX5, RNF10, ATPAF1, MTERF2, ATXN2L, CCDC152, CHD2, GALK2, GSTT2, EIF4E2, TAF6L, DOK2, TPCN2, CEP68, CNPY2, MAN2B1, NAPRT, SPATA6, SLC39A11, EPDR1, PDHB, ACAD9, RTTN, ZBTB35, PLPPR2, SREBF1, OXSM, THOC1, DDX1, GPX7, RBM5, MIF4GD, TM9SF3, ALOX12, TACC3, TELO2, CDK4, SNAP23, FAM50A, NUBPL, NDUFAF1, SPIDR, RBM38, RPL21, MRPL2, ANKZF1, PKD1, ZNF649, NOTCH1, GOLIM4, KMT2A, SLC12A6, GMPPA, USP15, RHEBL1, FOXM1, XYLT1, TECPR2, RBM41, PRP4K, SPTA1, SLC38A7, SEC16A, ZBED11, DPYSL2, CC2D1B, AGAP3, BUD23, RFC2, ARAP1, UBE2Q1, PLEKHM2, PRPF40B, KYAT1, TALDO1

Column: bcd-23-0230_supplemental_table_1_suppst1.xlsx-PB_K700E_vs_WT_SMART-Seq-name
Genes (1604): ARFGEF1, DDX47, CGREF1, RIBC2, RBM39, RAB15, PPP2R5D, SURF4, TUFM, ABCD1, TMEM25, TEX30, SLC9A1, FXYD5, VEGFA, MAP3K6, KANK1, MYCBP2, FLOT2, SAV1, COQ9, DGLUCY, PLEKHM1, CCDC97, ANKRD33B, CNOT11, GALNT11, PFKFB3, ENO1, PUS1, RHOH, SEC22C, PRKACA, FCGRT, BARD1, ZBED5, ZNF800, HAUS1, PNISR, FBXL15, KLHL28, TNFSF8, EIF3H, MAPK9, FOXP4, SMYD3, SYTL1, SMAP1, RGL2, ANGEL2, SRM, ENTPD4, TMEM243, MYL12A, USP16, RAPGEF6, RABL2B, SAT1, NAE1, LUC7L, XYLT1, MIGA1, CNPY2, KCNQ1, EPOR, DCTN1, TTC7A, NOL8, VPS8, USP39, CFD, ZDHHC16, TSPAN32, CGRRF1, ANKRD13D, USP34, POLR1C, DIDO1, AGTPBP1, TECR, CWF19L1, TRIM3, ZNF770, HSPBP1, USP48, ANKHD1, RNH1, KAT5, AP2B1, TRIM37, AAGAB, BRI3BP, DDRGK1, KIF18B, NAA60, ZNF554, NTAQ1, SMPD2, RANBP2, CARS1, MBD1, ZNG1A, RSF1, NSUN3, PPP1CC, CD53, HARS1, TBC1D20, STN1, SUPT3H, INO80E, TATDN2, BAZ2B, SRSF10, DHX32, PHF11, EXOC3L1, CD44, METTL8, ISG20, PHRF1, MACIR, CLPTM1L, UTP25, ACAA1, LAMP2, FKBP7, R3HDM4, GGNBP2, SLC29A2, KCNAB2, TELO2, PDZD8, LY6E, STAC, FBXO44, WNK1, IFT172, PIGX, MRPL51, RNFT1, NOP56, UBALD2, PIF1, FBXO41, RASA4, ANKS6, BLTP3B, MRRF, FRYL, TSPAN17, LRRC41, EML4, PRKCD, ZNF548, TCF12, ZSWIM7, RPS3, C18orf32, RPP14, SDHAF4, DYNLL1, COQ8B, NAV1, SCAF8, MTMR14, DYNLT5, ZDHHC17, TRIM5, CLASP2, JMJD6, TTBK2, RFK, ULK4, WDR53, IFT88, LY6G6F, TARBP1, LMBRD2, NCOA3, LRCH3, IMPDH2, PDHB, DOCK10, HADHB, WRAP73, PHKB, ANP32E, MAPK8, DIAPH2, DNMT1, LYSMD4, HERPUD1, RABGGTB, FBXW5, TBC1D16, GOT2, PIAS1, LARP1B, DLC1, UBXN2B, WAPL, PAPOLA, VWA5A, PSMD7, TRMT2A, GPR160, SENP7, ZNF625, EEF2KMT, SLC35B3, BORA, ZNF587, STIL, NDUFAF1, ATG16L2, ARNT, CEP68, C1orf162, DNAJA1, LRP5, TIA1, PDPR, SAMD9L, ULK3, CXCL2, TARS3, GAPT, RNF141, SEPTIN6, VPS4B, FIBP, SPTA1, AJUBA, ATG4C, GPAT2, RNF10, MAPK1IP1L, ALS2, SLTM, USP25, KLHDC4, FBXO8, NUDT4, UCHL5, SLC9B2, DOCK8, ARF5, DLG5, GTF2IRD2, ZGRF1, CCDC12, DDX41, PPM1K, ZNG1E, PRKCB, GLE1, BUD23, PMEPA1, AGFG1, CDC42EP3, ATP8B4, SMARCD3, GUF1, BIRC6, KLHL5, RBM26, FLCN, BDH1, TOGARAM1, MCM9, NEK3, L3MBTL2, UBA7, ACACA, PSRC1, ST6GALNAC6, FBH1, GOLGB1, MVK, UBXN1, TTK, RFT1, FANCA, MZF1, LCA5, NRDE2, SAP130, TTC24, SECISBP2, ABHD5, VBP1, STRIP2, CREB3L2, EMP3, GPS2, ZC3H7A, ZNF76, SGK3, SEC31B, ICAM5, GINS3, AAMP, FAM32A, AMPD2, GBA2, HADHA, SEMA6B, ATP2C1, USP28, NDST1, PANK4, CDK10, IL2RG, FPGS, TRAP1, ZDHHC7, YEATS2, NMRK1, TBC1D4, RPS2, NOLC1, ORAI2, MTMR3, LZTR1, ZNFX1, EPHB6, PCGF1, DEF8, GDI2, TRA2A, SENP5, PRR3, HTATSF1, SIGLEC14, UBXN10, CCDC88A, EHBP1L1, CCNA1, DPAGT1, MBNL3, TAF1D, BBOF1, NOB1, SLC39A11, UFD1, SNX14, LCOR, BLMH, PSEN2, DCBLD1, CCDC82, CD38, ARMCX5, CCHCR1, CHST10, VPS13D, NT5C, PRTFDC1, PSTPIP1, REV1, BAZ2A, THOC2, STX4, TXNDC11, PPWD1, APOLD1, SF3B3, DCTN3, CC2D1B, SMAD4, CCDC152, PRMT6, TNPO2, GATA2, HACD1, TBC1D22A, ZBTB35, ANKZF1, AUP1, AMT, GOSR2, CPNE1, IFI27L1, BBS10, TMX2, KIF24, GOLGA5, AKAP13, UBQLN1, CHD9, INPPL1, NPHP3, SLC25A28, NXPE3, NCSTN, UNC93B1, AGAP3, ZNF232, MAP3K12, RPS3A, PHKG2, PHAF1, UBR1, SMC2, ITGB1BP1, INTS11, GRK3, MRI1, TMED8, RHBDD3, PRMT2IP, SELENOS, NFAM1, METTL5, CHD1, DPP9, LRRC34, RPL9, ZNF438, ARPC5L, BCL2L11, TMEM147, METAP1D, ACOT8, HMGCL, GSN, URI1, MARCHF2, LYN, SPAG5, TMEM41A, DNA2, ZHX1, PNKP, MAPK8IP3, RTF2, N4BP2, GPC5, ACADVL, PIP4K2C, CXCL3, MAN1B1, INTS8, GRK6, STPG1, DVL1, GUK1, ANK1, THOC1, ST3GAL1, RBM41, RXYLT1, ZNRF2, LZTS2, ZNF473, RBM48, RPL24, CSPP1, USP15, NFKBID, TMEM129, CLN3, TMEM80, PSMG1, AGO4, ZNF140, ZNF576, IGFLR1, LRRC42, CTR9, BCL10, RPLP1, DPH7, ESCO1, CARD10, NAPRT, ZBED11, CDK11B, UBR5, WSB1, ZSWIM3, TNIP2, EFTUD2, ASB1, ITGAX, FES, TALDO1, ACO2, ATG10, PLEKHG2, COMMD3, VPS51, SON, KPNA5, NCAPH, TMEM184C, TFCP2, RRBP1, PTGES3L-AARSD1, RAD51AP1, MAN2B1, ADD1, LATS2, RANBP9, PLEKHG4B, RPS8, CNOT1, MIIP, HLA-DOA, PHF1, PKP4, TIGD2, MAP3K4, ERLEC1, MAU2, CPXM1, NIPA1, TDRD9, RBM27, TMEM107, DDX46, PHF21A, CEP57L1, SNRPN, KRABD5, PIAS2, CNOT4, PPP1R15B, OAZ2, ARID5A, ATG16L1, SLC22A16, KLHL36, USP11, KHDC4, PPP3R1, MTRES1, ARIH1, CD244, ANKS1A, TRIP12, PEX7, TANGO2, FYRD1, SEC16A, KLHDC2, MPIG6B, ZNF286A, BCL2L12, NUDT17, CHCHD7, HNRNPA2B1, SPRED2, NIPAL3, MZB1, GTF3C2, MED27, ZNF805, OSGEP, AFAP1L2, TSPAN3, PTGER1, CMIP, MTERF2, IL4R, SLC18A2, TMEM218, CFH, APP, HEXB, KDM1A, GCFC2, IVD, RHCE, ASXL2, NRF1, FAM13B, HSP90AB1, RAB6A, PCNX2, MTRF1, RNF214, ELOVL1, METTL25B, OXSM, LRRC37B, HSPA14, CELF2, SUN1, TECPR2, CEP192, CHD2, TMEM214, RNPC3, GALNT10, RELL2, SUPT5H, SCAF11, SLC25A42, B4GALT7, CLCN6, MRGBP, CD46, SLC25A13, CORO1A, ARHGEF39, FADS2, VPS11, SP2, SPDL1, DKC1, NME4, RBSN, TM9SF3, ECH1, TERF1, ATXN3, CIAO2B, DNAJC2, TTC33, YTHDF1, ALG13, EOLA2, STX10, PPM1M, MRPS2, PACS1, VPS28, SPG11, BANK1, UBC, SLC71A2, SERBP1, GLS, CBX6, TMEM116, DNAJC10, PTGES2, SPAST, TRPV2, BTN3A3, CD69, TP53INP1, CMTM5, NSUN2, VAMP4, NAGK, SMG5, DVL2, KIF3C, CNOT2, ATG7, NEK4, UBE2I, MUS81, PRUNE1, UGGT2, PNMA6A, KYAT1, SLC38A7, TNPO3, DHRS11, PSMB9, SLC25A43, HRAS, AVL9, PHF7, DNASE1, QTRT2, ARHGAP15, METTL13, NFAT5, GSPT2, SLC25A33, RBM14-RBM4, ESCO2, EIF3B, SLC31A2, MRPL17, NME3, FASTK, QKI, ASGR1, HAUS5, ACAD9, PPP6R1, METTL6, INTS7, ATXN2, SPSB3, EPB41, NCKAP1L, USP37, STAP2, MRTFA, SLC4A11, TMEM158, MEI1, EIF5A, WDR59, MSL1, CLEC5A, EIF4E2, CREBBP, HGD, EPHA1, CBLB, RRAGC, ACTR1B, ADGRE2, SCRN2, MAN2A2, SNRNP27, TRAPPC13, TTC1, ATG9A, LYSMD3, BRIX1, ANKRD28, TPCN1, TFPT, RSBN1L, EZH2, CWC25, DPYSL2, RPTOR, CCT6A, PLA2G15, PILRB, TXNDC9, ATP11B, TRIOBP, CERT1, FUZ, MTBP, RAB21, MARK4, VPS16, DOK2, SMO, FBXO38, WDR45, AFTPH, CLINT1, TASP1, TCEAL4, SPATA6, TAGAP, SCAMP2, SDAD1, EGFL7, DBP, RFTN1, GRN, FUBP3, TCP11L1, RNF185, MFF, ZNF177, ZNF32, WARS2, SHKBP1, PINX1, PEF1, HES1, MARS2, MTREX, COG7, FLVCR1, POLRMT, ZC3HAV1L, C1RL, CIMAP1B, STXBP5, MIB2, FOXN2, RAB35, RCSD1, FAAP20, ARL4C, PAXBP1, SHARPIN, ZBTB48, IRF7, GPX4, NPAT, TRIM21, RNF25, HINT1, IFFO1, TTC4, CYYR1, CDA, ANKRD27, RASGRP2, RAB27B, ZNF318, NEGR1, CDC45, RSAD2, SQSTM1, ERAP2, CDC23, OPN3, DUSP18, LAMTOR3, NDUFB8, TRAPPC10, NDUFS2, TNFRSF21, PLK1, ACLY, UQCRC2, NME1, C16orf86, CARD8, MAP3K7, STIMATE-MUSTN1, SAT2, MAP3K21, SLC25A16, MEMO1, EI24, CPNE7, MRE11, HEY1, PIGT, KLF3, SNUPN, DDX39A, KCTD9, FKTN, COG2, UTP14C, ZWINT, POLE, CDK5RAP1, ADAM9, MED31, SFT2D3, ZNF776, SPOP, SELENOT, CDAN1, KLHL24, ZBTB20, GIGYF1, ZNF35, ZBTB11, CCNK, TBP, PTPN18, GMPPA, LEO1, MON1A, RBM38, SYNE1, UBL7, NUP214, ARID1B, TTYH3, SELENOF, ANKRD13C, SSBP2, VEZT, ALDH4A1, SCO2, DBR1, RTTN, RIPK2, SPPL2B, ITGB5, SHF, TARBP2, FAM114A2, PTCD3, MTM1, LACTB, RPL21, ARHGAP45, SAMD10, PTCD1, ZFAND2B, ATP5F1B, ING3, TP53BP1, TSPOAP1, BEST1, RPS14, SLC67A2, RBCK1, TTLL5, SLC50A1, PRMT7, DBNL, GLMN, CAPN1, SLC10A3, FBXO7, MVD, RNF19A, SELENON, CYB5D2, PDE6B, NISCH, ZCCHC8, POLM, TBC1D9B, NOTCH1, RER1, NDUFS7, IMP4, PCBP2, FDXACB1, GOLIM4, PSMA4, KIAA2013, PHF6, CD2AP, ZNF710, SEMA4F, DRAM2, SPECC1, BCL2, TRAM1, NUP160, SNRNP48, GPATCH2L, ENOX2, EIF3K, TMBIM4, STXBP4, EPDR1, RGS1, ACTL6A, WDFY4, CMTM7, NOP2, MARF1, CNEP1R1, CXXC1, ERCC3, TRMT2B, SREBF1, RPL29, MBTPS1, LIN54, WRNIP1, TTLL3, IRAK3, SH2D2A, LRCH4, HERC1, TAB2, GSS, ZNF768, DONSON, USP46, NUFIP2, PAN2, MED10, SLX9, DPY19L2, PFDN5, ANXA1, FAM171A1, DIXDC1, KCNC4, MPPE1, LRRC27, ZNF263, MRPL2, USP8, SHISA4, ANTKMT, ARAP1, ZNF8, CALCOCO1, NASP, MED4, ITGA6, PELI2, PPIL3, ADNP, RESF1, MANBA, STX3, TOP2B, NFYC, TPI1, FCHO1, APRT, DAP3, ECHDC2, RFC2, MYO1G, STRADA, AK2, NABP1, ERO1B, RBM5, ST3GAL5, CTDSPL, PXYLP1, UBXN11, DIP2B, MEGF6, AMDHD2, AKR7A2, PNPLA8, SUSD1, PSTPIP2, PGGHG, IDH3B, RPAP2, TMEM14C, NIPSNAP3B, NEK1, DESI2, MADD, DHRS12, CENPK, RTN4, SUCO, ZSWIM8, RCOR3, ARL4A, CCDC171, CIC, VAC14, RREB1, NAP1L4, BCAP29, RELT, DNM1L, PHACTR4, IMPA1, P2RX7, ZNF512B, MITD1, GPATCH8, RPS23, MYH11, ALG8, LRMDA, EIF3F, KDM3A, CDC25C, PRELID3B, RNGTT, MAGT1, STIM2, TMEM45A, APEH, CCL28, CASD1, MED6, PARP6, NPRL3, ATP11A, EXO1, HMGN1, SYTL3, IREB2, SIRT2, CHKB, B3GNT2, UROD, WFDC1, DDX1, ITPRID2, MTERF4, GALE, KDM6A, OGFOD2, SRSF4, CCDC77, SREK1, PPP4R1, PPP1R16B, OXA1L, SLC40A1, ERGIC3, GNL2, NPDC1, APOBEC3F, TMEM106C, PRAF2, PLCB4, TCEA2, AEBP2, YIPF3, PDCD4, STUB1, DHFR2, ATXN2L, ELP2, SCAP, SPOPL, OGDH, NOM1, KHK, RHOT1, ALOX12, CDK20, E2F4, C4orf46, PARP2, ACD, EPM2A, DHRSX, MALRD1, NUDT15, PMPCB, INTS9, S100Z, ARSD, ANKRD10, PACS2, SURF1, API5, MAP4K3, SNAP23, GORASP2, IFRD2, CHD1L, RPL27A, RSRP1, PHYH, BUB1B, MACROH2A1, MBD4, PLEKHM2, B4GALT2, EMD, SLC9A6, CPNE8, GPR180, SP110, H3-3A, PPP2CA, PJA2, MYO1E, TSPAN4, NUDT22, GPA33, RPS28, TPRA1, CD274, ZMYND8, PICK1, KMT2E, EVA1C, ZNF638, UBE2G1, LIMD2, ZNF436, SCAMP3, RHEBL1, COA1, DENND6A, TMEM161A, MDM4, OSBPL3, SNX19, USP3, ASPSCR1, CTNNAL1, TUBA1B, ZNF410, RPUSD2, CLASP1, SYNGR2, TCTN3, CDK7, WHR1, FUT8, AURKB, NME2, HROB, TZMP1, PLS1, TNNI3K, SLC37A4, SLC35H1, PDE7A, FDPS, CARD9, RUFY2, UNC13D, TRIM35, DPH5, RIDA, VIRMA, FARSB, PIGG, TGDS, SGO1, GAK, PITPNC1, ACTN4, DROSHA, DRG2, MAN2C1, ZNF37A, ECT2, PDE6D, ST7, HERC3, EPS15L1, PRKG2, RPS6KC1, DDA1, CSE1L, ZNF804A, DUSP11, RNF167, ADAM8, SLC66A3, ZCCHC2, PGBD3, TMEM179B, PRP4K, MFAP4, DSE, NDFIP1, SLC12A6, NFATC1, MORN2, HDAC1, SLC25A46, PLAGL1, CD55, MAT2B, CYC1, ATXN7L2, MCRS1, LSM6, SPCS1, SSBP4, TTC9, NFATC2IP, CCDC127, NHLRC2, FOXRED1, C22orf39, SH3BGR, SMAD3, TMCC2, ZMAT3, SPOUT1, YKT6, CSTF3, SCYL1, CAPG, ARFGAP2, MAD1L1, TAGLN2, GORASP1, GET1, ATF2, STS, TSEN54, BCL11A, GPX7, MON1B, C2orf68, ICAM3, WDR5B, SDC1, CCDC6, NIN, MED24, DRC4, SUPV3L1, MECR, SIRPB2, CA13, APTX, IGFBP2, POLD3, FOCAD, GALK2, ERCC6, SECISBP2L, ANLN, SDF4, COMMD9, PPP2R5E, TAB3, CYB5R4, ITFG1, PRIMPOL, RANBP10, RINT1, NEURL4, ARHGAP35, LTAP1, EREG, CARD19, SLC25A3, CMC1, TCF25, MRPS34, MSTO1, FCHSD1, EIF1AD, B3GLCT, HK1, ATG4B, RAD51D, AFMID, NUBP2, IMMP2L, PISD, ZNF317, SYNRG, RPL26, TMEM94, DHCR24, STMN1, MLST8, PARVG, KHDRBS1, CHTF18, GPCPD1, HLTF, CYBA, IPO11, SPTLC3, AFF4, CUL7, CASP10, GFUS, FAR1, TPT1, UBE2Q1, IMMT, MATR3, ZNF618, WDR3, ZNF557, RANGRF, TRMU, PGM3, ASAH1, ZBTB44, SLC2A6, UBE3B, RPL28, HSPA4, DUSP1, WASHC2C, SMUG1, GCNT1, PSMB10, SYNCRIP, MRPS10, SRR, ATAD2B, TSR3, PFKL, SLC33A1, MINPP1, SLF1, KLHL7, STARD3NL, FOXM1, PQBP1, ITPKA, SUMO2, PPP1R12A, RAB11FIP1, GPR107, IKBIP, IL1RAP, LYPLA2, RNF7, ELAC1, CCL5, OSTM1, NUBPL, EIF4B, LRP11, GLRX3, IDS, KIF2C, AOPEP, FXR1, CEP44, TPCN2, ATPAF1, ZNF215, ZNF212, RPS6KB2, ADPGK, PGBD1, HMGXB4, NCF4, PHTF2, LBR, EDC3, LAPTM5, GIMAP6, SMURF1, GPATCH11, F2R, POMT2, ARG2, KRIT1, LRRC45, TAF6L, ZNF549, LTBP3, KIAA0040, FYN, OTUD5, FREM1, TOR4A, TTC5, SYCE2, MAT2A, SIK3, PLD3, MXRA7, NEDD9, WDR90, WDTC1, MCOLN1, CHUK, MTRR, NOC3L, RFC1, TM6SF1, MMP28, SERAC1, RBM42, GANC, TTC21B, RPAIN, AHI1, BTBD10, ADCY6, HM13, PPP1R12C, TTI1, FOXO3, ATP6AP2, NARS2, LSM14A, WDFY2, TMEM181, SEMA4D, ZNF219, RECQL5, BANP, PRPF40B, BTBD6, FAHD2B, DUS4L, C5orf24, ZFYVE19, DENND1B, KLC1, NSUN5, NSD1, MBIP, SNRNP70, CSDE1, POLR3A, TIMM44, RIOK3, HLA-E, ST3GAL6, ENTPD6, ZNF45, AMBRA1, PKD1, ATP2A2, PPM1F, SMARCAD1, MPP1, SIRAL1, NETO2, TMEM268, IDE, DCAF16, RPL41, COA7, MAP2K6, GATD1, SMAD2, NFXL1, MRPL55, CCDC174, HLA-DQA1, ACSL4, ZC4H2, RAPGEF1, ZNF575, FAM50A, ATP13A2, SLC27A1, CNTRL, WDSUB1, GCLM, DNAJB6, ZNF226, NUP42, REEP4, MYB, RFX5, IQCJ-SCHIP1, EFCAB7, MIF4GD, HDIP1, ZNF711, ALCAM, SREBF2, LDLRAP1, UBE3A, DDX39B, COX20, LARP7, TSEN2, SOCS5, ASB6, EIF2B5, PFKP, TACC3, CTTNBP2, CENPO, CCNE1, PSD4, MXD1, GSTT2, GALNT1, KIT, ZNF718, IL18R1, NAXD, WASHC4, ARFGEF2, SETD5, DAPK1, METAP1, ARHGEF6, SPIDR, EMC3, IPO5, ATP6V0B, KCTD10, FCGR2B, GTPBP3, CCNDBP1, H2AC6, EHMT1, ATP5PO, ZMIZ1, VSIG10, TERF2, TMEM250, DGUOK, SDS, RGS18, TUT4, PKD2, TONSL, SMIM1, CETN3, LMF2, POLR2J3, ALDH3A2, NUDT5, KMT2A, DCAF5, ZMYM5, SNAPC4, ACP6, PYGL, TRIP4, EIF1, DUS3L, ZNF512, PCF11, SLC9A9, CDK4, FAM107B, RABGGTA, OSGEPL1, CLIP3, TSR1, RAD9A, BFAR, FAM20B, ZNF200, HAAO, PSENEN, BAG6, ZNF649, SCARF1, NEK7, CPSF1
